Paper: PMC6501226
Gene lists read by software from the paper's tables and supplementary files (Rummagene). Names were converted to human gene symbols, whatever the organism studied; row order is not kept.

Column: OMCL2019-1957920.nxml--Gene
Caption: chosen by the overlap of predicted targets of miR-181c-5p via TargetScan and miRDB analysis (**Table 2**)  Predicted targets of miR-181c-5p via overlap of TargetScan and miRDB analysisCTTNBP2NLRLFZFAND5CPDATP1B1LRP12MAP1BPAWRAKIRIN1HMGB2RANRAD21LSNNTRAK1UBP1E2F7SEL1LTBL1XR1ZFHX4ZFAND6DERL1PAK7ELAVL2PAX9GPSM1ZDHHC7CARM1SMAD7PTPN4TGIF2SEC24CCOL16A1GOLGA1METAP1RFX5EVI2AKCNK10MEGF9OGTGREM1MPZL3CDH23ABHD3CAMKK1WWC2SPP1
Genes (6): CAMKK1 GAPDH METAP1 PAK5 PAX9 PTPN4

Column: OMCL2019-1957920.nxml--Ortholog_of_target_gene
Genes (41): ABHD3 AKIRIN1 ATP1B1 CARM1 CDH23 COL16A1 CPD CTTNBP2NL DERL1 E2F7 ELAVL2 EVI2A GOLGA1 GPSM1 GREM1 HMGB2 KCNK10 LRP12 MAP1B MEGF9 MPZL3 OGT PAWR RAD21L1 RAN RFX5 RLF SEC24C SEL1L SMAD7 SNN SPP1 TBL1XR1 TGIF2 TRAK1 UBP1 WWC2 ZDHHC7 ZFAND5 ZFAND6 ZFHX4
